Source: Rummagene, which extracts columns of genes from supplementary tables. Genes are given as human symbols even where the study used another organism, and not in the table's order.

Genes (1932): AATF, ABCB4, ABCB7, ABCC1, ABCC9, ABCD1, ABCD2, ACE, ACE2, ACKR3, ACLY, ACO1, ACOX1, ACSL4, ACTA2, ACTN4, ACVR1C, ACVR2A, ACVR2B, ACVRL1, ADA, ADAM10, ADAM12, ADAM17, ADAMTS12, ADAMTS7, ADAR, ADCY2, ADCYAP1, ADCYAP1R1, ADGRF5, ADIPOQ, ADM, ADM2, ADORA2A, ADORA2B, ADORA3, ADRA1A, ADRA1B, ADRA1D, ADRB3, AFAP1, AFP, AGER, AGO1, AGR2, AGRP, AGT, AGTR1, AHCTF1, AHNAK, AHR, AHSG, AIM2, AIMP1, AIRE, AK1, AK4, AKAP12, AKR1B1, AKT1, AKT2, ALB, ALDH1A2, ALDOA, ALG2, ALKBH1, ALKBH7, ALOX12, ALOX15, ALOX5, ALS2, AMBP, AMBRA1, AMER1, AMH, AMHR2, AMOT, AMOTL1, AMOTL2, ANGPT1, ANGPT2, ANKRD42, ANKS1A, ANKS6, ANO1, ANPEP, ANTXR2, ANXA1, ANXA2, ANXA4, ANXA5, APBB1, APC, APEX1, APOA1, APOE, APOL1, APOM, APP, AQP1, AQP5, AR, ARAF, AREG, ARF6, ARG2, ARHGAP1, ARHGAP31, ARHGAP5, ARHGEF1, ARHGEF17, ARHGEF25, ARID1A, ARMC10, ARNT, ARRB1, ARRB2, ASB9, ASCC1, ASCL2, ASIP, ATAD3A, ATE1, ATF1, ATF2, ATF3, ATF4, ATF5, ATF6, ATF7IP, ATG5, ATG7, ATM, ATP2B2, ATP5F1A, AVP, AXIN1, AZGP1, B3GALT1, B4GALNT1, B4GALT6, BACH1, BACH2, BAG1, BAG3, BANF1, BANP, BAP1, BATF2, BAX, BCAP31, BCAR1, BCAR3, BCL2, BCL2L1, BCL2L11, BCL3, BCL6, BCOR, BDKRB1, BDNF, BGN, BHLHE40, BICC1, BID, BIRC3, BLVRA, BMAL1, BMI1, BMP10, BMP2, BMP4, BMP6, BMP7, BMPR1B, BMPR2, BORCS8-MEF2B, BPI, BPIFA1, BRAF, BRCA1, BRD2, BRD4, BRD7, BSCL2, BSG, BTG2, BTK, BTNL2, BTRC, BUB3, C1QA, C1QBP, C1QL1, C1QTNF1, C3, C5, C5AR1, C5AR2, C6, C7, C9, CA9, CABLES1, CACNA1A, CALCA, CALCOCO1, CALCR, CALR, CAMK2B, CAMK2G, CAMK4, CAMP, CARD14, CARD16, CARD18, CARD9, CARM1, CASP8, CASR, CAT, CAV1, CAV3, CAVIN1, CBL, CBX2, CBX5, CBX7, CBX8, CCAR1, CCDC22, CCDC62, CCDC88A, CCK, CCKAR, CCL11, CCL15, CCL2, CCL22, CCL3, CCL5, CCL7, CCN1, CCN2, CCN3, CCN5, CCND1, CCNI, CCNT1, CCR2, CCR4, CCR5, CD14, CD160, CD163, CD200, CD200R1, CD24, CD244, CD274, CD28, CD300C, CD300LF, CD33, CD36, CD38, CD4, CD40, CD40LG, CD44, CD5L, CDC42, CDC73, CDCA2, CDH1, CDH13, CDK1, CDK19, CDK2, CDK20, CDK5, CDK5R1, CDK6, CDK9, CDKN1A, CDKN1B, CDKN2A, CDKN2C, CDT1, CDX1, CDX2, CEACAM1, CEACAM5, CEBPA, CEBPB, CEBPD, CEBPE, CEBPG, CELA2A, CELF1, CERK, CERS2, CERS5, CERS6, CFB, CFD, CFI, CFL1, CFLAR, CFTR, CGA, CGAS, CHADL, CHD1, CHGA, CHI3L1, CHRM1, CHRM2, CHRM3, CHRNA7, CHUK, CIC, CIITA, CINP, CIRBP, CITED2, CITED4, CKAP4, CLC, CLCA2, CLCN7, CLDN2, CLDN6, CLDN7, CLEC10A, CLEC11A, CLEC14A, CLEC4E, CLEC4G, CLEC7A, CLIC1, CLIC4, CLK1, CLK4, CLTC, CLU, CMPK2, CNOT6, CNOT6L, CNOT7, CNR2, CNTF, COCH, COL18A1, COL3A1, COL5A1, COMMD1, COMMD3-BMI1, COP1, COPA, COPS5, COPS8, COX6A2, CPTP, CRABP1, CRBN, CREB1, CREBBP, CREM, CRH, CRP, CSF1, CSF1R, CSF2, CSF3, CSNK1A1, CSNK2A1, CSRP3, CST3, CSTB, CTBP1, CTH, CTNNAL1, CTNNB1, CTNNBIP1, CTR9, CTSB, CTSC, CTSG, CTSS, CTTN, CUEDC2, CUL3, CUL4B, CUL9, CUX1, CX3CL1, CX3CR1, CXADR, CXCL12, CXCL16, CXCL2, CXCL3, CXCL8, CXCR1, CXCR2, CXCR4, CXXC1, CXXC4, CYBA, CYBB, CYBC1, CYP19A1, CYP1A1, CYP1B1, CYP2J2, CYP4A11, CYSLTR1, CYSLTR2, DAB2, DAB2IP, DACH1, DAGLA, DAP3, DAPK1, DBH, DCAF1, DCN, DDB1, DDIT3, DDX17, DDX3X, DDX5, DEK, DEPTOR, DES, DGCR8, DGKA, DGKE, DGKZ, DHX8, DHX9, DIABLO, DIAPH1, DICER1, DIO2, DIS3L2, DLC1, DLX3, DMTF1, DNAAF6, DNAH5, DNAJB4, DNAJC24, DNASE1L3, DNM2, DNMT3A, DOCK1, DOT1L, DPH1, DPH2, DPP3, DPP4, DPY30, DRAP1, DRD1, DRD2, DUOX1, DUSP1, DUSP5, DYNLL1, DYSF, E2F1, E2F3, EBF4, EBI3, ECM1, ECSIT, ECT2, EDN1, EDN3, EDNRA, EDNRB, EFNA1, EFNA2, EFNA3, EFNA4, EFNA5, EGF, EGFL7, EGFR, EGLN1, EGLN2, EGLN3, EGR1, EGR2, EHD1, EHF, EHMT1, EID2, EIF2A, EIF2AK2, EIF2AK3, EIF3E, EIF3M, EIF4E, EIF4EBP1, EIF4EBP2, EIF4G2, EIF5A, ELANE, ELF2, ELF3, ELF4, ELF5, ELK1, ELK3, ELK4, ELL, ELN, ELOVL2, ELSPBP1, ENC1, ENG, ENTPD1, EOMES, EP300, EPAS1, EPCAM, EPGN, EPHA2, EPHB1, EPHX2, EPO, ERBB2, ERBB3, ERBB4, ERBIN, ERG, ERN1, ERN2, ERO1A, ERRFI1, ERVW-1, ESR1, ESR2, ESRP1, ESRRA, ETS1, ETS2, ETV4, ETV5, EVX2, EXOC3L1, EXT1, EZH2, F10, F12, F2, F2R, F2RL1, F2RL3, F3, F7, FA2H, FABP4, FABP5, FADD, FAM177A1, FAM3B, FANCA, FANCC, FANCD2, FANCE, FANCL, FANK1, FAS, FASLG, FASN, FAT1, FBXL5, FBXO25, FBXO32, FBXO42, FBXW7, FCER1G, FCGR1A, FCGR2A, FCN1, FEM1A, FERD3L, FEV, FFAR4, FGF1, FGF10, FGF14, FGF19, FGF2, FGF3, FGF7, FGF8, FGFR1, FGFR2, FGFR3, FGFR4, FGG, FH, FKBP1A, FKBP5, FKBP8, FKBPL, FLCN, FLI1, FLOT1, FLT1, FN1, FOLR1, FOS, FOSB, FOSL1, FOSL2, FOXA1, FOXA2, FOXC1, FOXD3, FOXF1, FOXF2, FOXJ1, FOXL2, FOXM1, FOXO1, FOXO3, FOXO4, FOXP1, FOXP2, FOXP3, FRMD6, FSHB, FSHR, FTL, FTO, FUS, FXYD1, FZD8, GAB2, GABARAP, GABARAPL1, GABARAPL2, GADD45A, GADD45G, GALNT6, GALP, GAPDH, GAS2L3, GAS6, GAST, GATA2, GATA3, GATA4, GATA6, GATAD2A, GCG, GCLC, GCLM, GDF11, GDF15, GDF2, GDF9, GDNF, GH1, GH2, GHR, GHRHR, GIP, GJA1, GKN1, GLI1, GLI2, GLIS1, GLIS2, GLRX, GLS, GMNN, GNA12, GNA13, GNA14, GNA15, GNAQ, GNAS, GNB1, GNB2, GNL3, GNRH1, GNRH2, GPBAR1, GPD1L, GPER1, GPHA2, GPHB5, GPI, GPR132, GPR84, GPS2, GPSM3, GPX1, GPX8, GRB10, GRB2, GRIN1, GRK2, GRM5, GRN, GRP, GSK3B, GSN, GSTO1, GTF2I, GTPBP4, GUCA2B, GUSB, H1-2, H3C14, HABP2, HACE1, HAND2, HASPIN, HAVCR1, HAVCR2, HBB, HBEGF, HBP1, HCAR1, HCRT, HDAC1, HDAC10, HDAC11, HDAC2, HDAC3, HDAC4, HDAC5, HDAC6, HDAC7, HDAC9, HEXIM1, HFE, HGF, HIC1, HIF1A, HIF1AN, HIF3A, HIPK1, HIPK2, HIVEP3, HK1, HLX, HMGA1, HMGB1, HMGB2, HMGCR, HMGN1, HMGXB4, HMMR, HMOX1, HNF1B, HNF4A, HNRNPA2B1, HNRNPK, HNRNPU, HOXA10, HOXA13, HOXA2, HOXA4, HOXA5, HOXA6, HOXA9, HOXB13, HOXD3, HPGD, HPSE, HRAS, HRH3, HSD11B1, HSF1, HSF2, HSP90AB1, HSP90B1, HSPA9, HSPB1, HSPB2, HSPB3, HSPB6, HSPB8, HSPD1, HSPG2, HTATIP2, HTR7, HTT, HUWE1, HYDIN, ICAM1, ID1, ID2, ID3, ID4, IDH1, IDH2, IDO1, IFI16, IFIH1, IFNA2, IFNAR1, IFNAR2, IFNB1, IFNG, IFNGR1, IFNL1, IFNLR1, IGBP1, IGF1, IGF1R, IGF2, IGFBP1, IGFBP2, IGFBP7, IKBIP, IKBKB, IKBKE, IKBKG, IKZF1, IKZF3, IL10, IL10RA, IL10RB, IL11, IL11RA, IL12B, IL13, IL15, IL17A, IL17C, IL17F, IL17RA, IL17RD, IL18, IL1A, IL1B, IL1R1, IL1R2, IL1RN, IL2, IL20RA, IL22, IL22RA1, IL22RA2, IL23A, IL24, IL26, IL27, IL3, IL32, IL33, IL36A, IL36B, IL36G, IL36R, IL36RN, IL37, IL4, IL5, IL6, IL6R, IL6ST, IL7, ILF2, ILF3, ILK, ING1, ING3, INHA, INS, INSIG1, INSR, INTS11, IPMK, IRAK1, IRAK2, IRAK3, IRAK4, IREB2, IRF1, IRF2, IRF3, IRF4, IRF5, IRF6, IRF7, IRF8, IRF9, IRS1, IRX5, ISCU, ISLR, ITCH, ITGA1, ITGA3, ITGA4, ITGA5, ITGAV, ITGAX, ITGB1, ITGB2, ITGB4, ITGB8, ITK, ITSN1, ITSN2, JADE1, JAG1, JAG2, JAK1, JAK2, JMJD1C, JMJD6, JUN, JUNB, JUND, KAT2A, KAT2B, KAT6A, KCNIP3, KCNJ10, KCNJ12, KCTD10, KDM1A, KDM2B, KDM3A, KDM4D, KDM5B, KDM8, KDR, KEAP1, KHSRP, KIDINS220, KIF26B, KIFAP3, KISS1, KITLG, KL, KLB, KLF11, KLF17, KLF2, KLF3, KLF4, KLF5, KLF6, KLF7, KLHL2, KLK4, KLK5, KLKB1, KMT2D, KNG1, KRAS, KRT14, KRT17, KRT18, KRT5, KSR1, KSR2, L2HGDH, LAMA4, LAMP2, LAMTOR5, LARP1, LAS1L, LATS1, LATS2, LBP, LCK, LCN2, LCOR, LDLR, LECT2, LEO1, LEP, LEPR, LETMD1, LGALS1, LGALS3, LGALS8, LGALS9, LIF, LILRB1, LIMA1, LIPE, LLGL2, LONP1, LOXL2, LPA, LPAR1, LPAR2, LRP1, LRP5, LRP6, LRPAP1, LRPPRC, LRRK2, LSM10, LUM, LY6E, LY96, LYL1, MACROH2A1, MAFF, MAFG, MAFK, MAGED1, MAGT1, MALSU1, MALT1, MAML1, MAOA, MAP1B, MAP2K1, MAP2K2, MAP2K3, MAP2K4, MAP2K5, MAP2K6, MAP2K7, MAP3K1, MAP3K12, MAP3K14, MAP3K3, MAP3K5, MAP3K7, MAP3K8, MAPK1, MAPK10, MAPK12, MAPK13, MAPK14, MAPK3, MAPK7, MAPK8, MAPK8IP1, MAPK9, MAPKAPK2, MAPKAPK3, MAPKBP1, MAPT, MARCO, MASTL, MAT1A, MAVS, MAZ, MB, MBD2, MBNL1, MCAM, MCF2, MDK, MDM2, MECP2, MED1, MED15, MEF2C, MEF2D, MEFV, MEMO1, MEN1, MEOX1, MEOX2, MEP1A, MET, METTL1, METTL3, MEX3A, MFAP4, MFN2, MIA, MIF, MIGA2, MITF, MKNK1, MLXIPL, MMP1, MMP10, MMP11, MMP12, MMP2, MMP8, MMP9, MNT, MPZ, MRAS, MRPL12, MRPL14, MRTFA, MRTFB, MSI2, MSN, MSR1, MST1, MST1R, MSTN, MT-ND2, MTA2, MTA3, MTBP, MTOR, MTTP, MUC1, MUC2, MUC4, MUCL1, MVP, MYADM, MYB, MYBL2, MYC, MYCL, MYCN, MYD88, MYEOV, MYF6, MYL9, MYOC, N4BP1, NAB1, NAB2, NAE1, NAMPT, NANOG, NASP, NCF1, NCK1, NCOA1, NCOA2, NCOA3, NCOA4, NCOR2, NCSTN, NDFIP1, NDN, NDP, NDRG1, NDUFAF3, NEDD9, NEIL2, NELFB, NET1, NEU3, NEUROG1, NF1, NFAT5, NFATC2, NFATC3, NFE2L2, NFE2L3, NFIB, NFIC, NFIX, NFKB1, NFKB2, NFKBIA, NFKBIB, NFKBIE, NFKBIZ, NFU1, NFYA, NFYB, NFYC, NGF, NGFR, NHERF1, NKRF, NKX2-1, NKX2-3, NKX3-1, NLRC4, NLRC5, NLRP12, NLRP2, NLRP7, NMB, NME1, NOD1, NOD2, NODAL, NONO, NOP58, NOS1, NOS2, NOS3, NOTCH1, NOTCH3, NOX1, NOX4, NOX5, NPAT, NPC1, NPM1, NPPA, NPVF, NQO1, NQO2, NR0B2, NR1D1, NR1H4, NR1I2, NR1I3, NR3C1, NR3C2, NR4A1, NR4A2, NR4A3, NR5A2, NRAS, NRDE2, NRF1, NRG1, NRG2, NRIP1, NSD2, NSUN3, NSUN6, NTF3, NTRK1, NTRK2, NTS, NUMB, NUP62, OCRL, OGA, OGG1, OGT, OLA1, OLR1, OPA1, ORM1, OSCAR, OSM, OSMR, OTUD7B, P2RX4, P2RX7, P2RY1, P2RY2, P4HTM, PADI2, PAF1, PAGR1, PAK1, PAK2, PANX1, PARG, PARK7, PARP1, PARP14, PARPBP, PAX1, PAX3, PAX5, PAXIP1, PBRM1, PBX1, PBX2, PCBP2, PCDH11Y, PCGF2, PCSK9, PDCD4, PDE10A, PDE1C, PDE3A, PDE4D, PDE5A, PDE6B, PDGFA, PDGFB, PDGFC, PDK2, PDK4, PDLIM2, PDPK1, PDX1, PEBP1, PELI1, PELI2, PELI3, PELP1, PENK, PEX19, PF4, PFKFB3, PFKP, PGF, PGLYRP2, PGR, PHF20L1, PHF8, PHLPP1, PI3, PIAS2, PIAS4, PIK3CA, PIK3CG, PIK3R1, PILRA, PIM1, PIN1, PINK1, PITX2, PIWIL2, PKD1, PKD2, PKM, PKNOX1, PKNOX2, PLA2G1B, PLA2G2A, PLA2G2E, PLA2G4A, PLA2R1, PLAC1, PLAC8, PLAG1, PLAGL1, PLAT, PLAU, PLAUR, PLCE1, PLCG1, PLCG2, PLG, PLIN5, PLN, PLP2, PLSCR1, PLXND1, PML, PMM2, PMS2, PNN, POLDIP3, POLG, POLR2A, POLR2M, POMC, POU2F1, POU2F2, POU5F1, PPARA, PPARD, PPARG, PPARGC1A, PPARGC1B, PPM1A, PPM1D, PPM1L, PPP1CA, PPP1R14B, PPP1R15A, PPP2CA, PPP2R5E, PPP3CA, PPRC1, PPY, PRAME, PRDM1, PRDM4, PRDX4, PRDX6, PREX1, PRG3, PRKAA1, PRKAA2, PRKAB1, PRKAG3, PRKAR2B, PRKCA, PRKCB, PRKCD, PRKCE, PRKCH, PRKCI, PRKD1, PRKD2, PRKDC, PRKG1, PRKG2, PRKN, PRL, PRLR, PRMT1, PRNP, PROC, PROCR, PROK1, PROK2, PRRX1, PRSS8, PRTN3, PSAP, PSEN1, PSEN2, PSMA1, PSMB11, PSMC3IP, PSMD10, PSME3, PSTPIP2, PTAFR, PTCD1, PTEN, PTGER1, PTGER2, PTGER4, PTGES, PTGES3, PTGIS, PTGS1, PTGS2, PTH, PTHLH, PTK2, PTK2B, PTMA, PTOV1, PTP4A1, PTPN1, PTPN11, PTPN2, PTPN22, PTPN3, PTPN6, PTPRE, PTPRJ, PTPRR, PTPRU, PTTG1, PTX3, PYCARD, QKI, RAB11FIP3, RAB5B, RAB7A, RABGEF1, RAC1, RAC2, RACK1, RAD51C, RAD9A, RAE1, RAF1, RANBP9, RAP1GAP, RARA, RARB, RARG, RASA1, RASGRF1, RASSF1, RASSF5, RASSF6, RASSF7, RB1, RB1CC1, RBBP5, RBBP8, RBCK1, RBL1, RBM5, RBPJ, RC3H1, RCAN1, RDH5, RECK, REL, RELA, RELB, REM2, REN, RET, RETN, RFX3, RFX5, RFXANK, RFXAP, RGCC, RGMB, RGS2, RHO, RHOA, RHOB, RICTOR, RIGI, RING1, RIPK1, RIPK2, RLIM, RNASEH2B, RNASEL, RND2, RND3, RNF111, RNF138, RNF152, RNF187, RNF20, RNF31, RNF7, ROCK2, ROR1, RORA, RORC, RPL13A, RPLP0, RPN2, RPS19, RPS6KA5, RPS6KB1, RPSA, RRP1B, RSL1D1, RTKN, RTN4, RUNX1, RUNX2, RUNX3, RUVBL1, RXRA, RXRB, RXRG, S100A11, S100A4, S100A6, S100A8, S100A9, S100B, S100P, S1PR2, S1PR3, SAA1, SAFB, SAFB2, SALL4, SAMHD1, SAMSN1, SART1, SASH1, SAT1, SATB1, SAV1, SBDS, SCARB1, SCD, SCGB1A1, SCML2, SCN7A, SCNN1B, SDC1, SDC4, SEL1L, SELE, SELENOS, SELP, SELPLG, SEMA7A, SENP1, SENP6, SEPTIN5, SEPTIN9, SERPINB4, SERPINB5, SERPINC1, SERPIND1, SERPINE1, SERPINE3, SERPINF1, SERTAD1, SETD2, SETD7, SETX, SF1, SFN, SFRP1, SFRP4, SFTPA1, SFTPC, SFTPD, SGPP2, SH2D5, SH3KBP1, SHARPIN, SHC1, SHCBP1, SIAH1, SIGIRR, SIGLEC11, SIGLEC8, SIN3A, SIN3B, SIRPA, SIRT1, SIRT3, SIRT6, SIRT7, SIX3, SIX4, SKP2, SLC12A5, SLC15A4, SLC16A3, SLC17A6, SLC1A2, SLC22A3, SLC29A1, SLC2A1, SLC2A3, SLC30A7, SLC7A2, SLC9A1, SLC9A3, SLPI, SMAD1, SMAD2, SMAD3, SMAD4, SMAD7, SMARCA4, SMARCA5, SMARCB1, SMARCC1, SMARCD1, SMPD1, SMPD2, SMURF2, SNAI1, SNAI2, SND1, SNED1, SNW1, SNX5, SNX9, SOCS1, SOCS3, SOCS6, SOD1, SORL1, SOX1, SOX11, SOX2, SOX3, SOX4, SOX6, SOX7, SOX9, SP1, SP100, SP110, SP2, SP3, SP4, SPAG6, SPDEF, SPHK1, SPI1, SPIN1, SPINDOC, SPP1, SPRY2, SPZ1, SQSTM1, SRC, SRD5A1, SREBF1, SREBF2, SRF, SRP54, SRPK1, SRSF3, SS18, SSC5D, SSRP1, ST13, ST14, ST6GAL1, ST8SIA1, STAT1, STAT2, STAT3, STAT4, STAT5A, STAT5B, STAT6, STC1, STEAP3, STIM1, STING1, STK11, STK3, STK35, STK38, STOX1, STS, SUPT16H, SUPT20H, SUPT5H, SUZ12, SYK, SYP, SYVN1, TAB1, TAC1, TACR1, TACSTD2, TADA3, TAF4, TAF4B, TAF6, TAF9, TAL1, TANK, TASP1, TAX1BP3, TBK1, TBP, TBX5, TCF12, TCF3, TCF4, TCF7, TCF7L2, TCHH, TCIM, TCL1A, TEAD1, TEAD2, TEAD3, TEAD4, TEK, TERF1, TERF2, TERT, TET1, TET2, TEX11, TF, TFAP2A, TFAP2C, TFAP4, TFEB, TFPI, TFPI2, TFRC, TGFA, TGFB1, TGFB1I1, TGFB2, TGFB3, TGFBR1, TGFBR2, TGIF1, TGIF2LX, TGM2, THBD, THBS1, THBS2, THPO, THRAP3, THRB, TIAM1, TICAM1, TIFA, TIMP1, TIMP3, TIRAP, TLE1, TLL1, TLR1, TLR10, TLR2, TLR3, TLR4, TLR5, TLR6, TLR7, TLR9, TMC6, TMC8, TMEM126A, TMEM79, TNC, TNF, TNFAIP3, TNFAIP6, TNFRSF18, TNFRSF1A, TNFRSF8, TNFSF10, TNFSF11, TNFSF12, TNFSF13B, TNFSF14, TNIP1, TNPO2, TOB1, TOB2, TOP1, TOPBP1, TP53, TP63, TP73, TPPP2, TPR, TRADD, TRAF2, TRAF3, TRAF3IP2, TRAF6, TRAF7, TRAP1, TREM1, TREM2, TREX1, TRG, TRIB2, TRIB3, TRIM14, TRIM2, TRIM28, TRIM3, TRNAU1AP, TRPA1, TRPC1, TRPM2, TRPM3, TRPM8, TRPV4, TSC1, TSC2, TSC22D1, TSC22D3, TSLP, TUNAR, TWIST1, TWIST2, TWNK, TXN, TXN2, TXNIP, TYMP, TYROBP, U2AF2, UBE2E1, UBE2I, UBE3A, UCN, UCP2, ULK4, URGCP, USP11, USP19, USP29, USP33, USP38, VASP, VCAN, VCP, VDR, VEGFA, VEGFB, VENTX, VHL, VIM, VIP, VIPR1, VPS18, VTN, VWF, WBP2, WDR77, WFDC1, WFS1, WNK3, WNT1, WNT3A, WNT5A, WNT5B, WRN, WT1, WTIP, WWTR1, XBP1, XDH, XIAP, XPO1, XPO7, YAP1, YARS2, YBX1, YBX3, YEATS4, YOD1, YWHAZ, YY1, ZBTB17, ZBTB5, ZBTB7C, ZBTB8A, ZC3H12A, ZEB1, ZEB2, ZFP36, ZIC1, ZMIZ2, ZMPSTE24, ZNF106, ZNF148, ZNF184, ZNF202, ZNF217, ZNF382, ZNF451, ZNF580, ZNF710, ZNF750, ZYX
Column: mmc11.xlsx-mock-Upstream_Regulator

Genes (1639): A2M, ABCA1, ABCA4, ABCB4, ABCB7, ABCC8, ABCC9, ABI1, ACADS, ACBD3, ACE2, ACKR3, ACO1, ACOX1, ACP1, ACSL4, ACTB, ACTN4, ACVR1C, ADA, ADAM10, ADAM17, ADAMTS12, ADCYAP1, ADIPOQ, ADM, ADM2, ADORA2A, ADRA1A, ADRA1B, ADRA1D, ADRB1, ADRB3, ADRM1, AFDN, AFP, AGER, AGO2, AGR2, AGT, AGTR1, AHR, AIRE, AKAP13, AKIP1, AKT1, AKT3, ALB, ALKBH1, ALKBH7, ALOX12, ALOX15B, AMBP, AMH, AMOT, AMOTL1, AMOTL2, ANGPT2, ANGPTL4, ANGPTL7, ANKH, ANKS1A, ANXA1, ANXA2, ANXA5, APC, APEX1, APOA1, APOE, APOL1, APP, AR, AREG, ARHGAP21, ARHGAP31, ARHGDIB, ARHGDIG, ARHGEF11, ARHGEF17, ARHGEF28, ARID1A, ARID1B, ARK2C, ARNT, ARRB1, ARRB2, ASCC1, ASCL2, ASH1L, ASNS, ATF1, ATF2, ATF3, ATF4, ATF5, ATF6, ATF6B, ATG16L1, ATG5, ATG7, ATP1A1, ATP1A2, ATP2A1, ATP2B2, AVP, AZGP1, B3GNT2, B4GALNT1, BACH1, BACH2, BAG1, BAK1, BAP1, BATF2, BAX, BAZ1A, BCAP31, BCL2, BCL2L1, BCL2L11, BCL3, BCL6, BCOR, BDKRB1, BDKRB2, BDNF, BHLHE40, BICD2, BID, BIRC2, BIRC3, BLVRA, BMI1, BMP1, BMP10, BMP2, BMP4, BMP7, BNIP3L, BORCS8-MEF2B, BPIFA1, BPIFB1, BRAF, BRCA1, BRD2, BRD4, BTG1, BTG2, BTK, BTNL2, C1QA, C1QBP, C1QL1, C3, C3AR1, C5, C5AR1, C5AR2, C6, C7, C9, C9orf72, CA4, CACNA1C, CALCA, CALCR, CALR, CAMK2B, CAMK4, CAMP, CAPN3, CARD14, CARD9, CARM1, CASP8, CASP8AP2, CASQ1, CASR, CAT, CAV1, CBFA2T2, CBL, CBR1, CBX5, CCDC22, CCK, CCKAR, CCL11, CCL2, CCL22, CCL5, CCN1, CCN2, CCN5, CCND1, CCR1, CCR2, CCR4, CCR5, CD14, CD160, CD200, CD24, CD244, CD274, CD28, CD36, CD38, CD3E, CD40, CD40LG, CD44, CD46, CD69, CD86, CD9, CDC42, CDH1, CDHR1, CDK1, CDK19, CDK5, CDK5R1, CDK5R2, CDK5RAP3, CDK6, CDK8, CDK9, CDKN1A, CDKN2A, CDX2, CEBPA, CEBPB, CEBPD, CEBPE, CELA2A, CERK, CETP, CFB, CFD, CFI, CFL1, CFTR, CGA, CGAS, CHADL, CHCHD10, CHCHD4, CHD1, CHGA, CHRM1, CHRM2, CHRM3, CHRM4, CHRNA7, CHUK, CIP2A, CIRBP, CISH, CITED2, CLCN5, CLDN6, CLDN7, CLEC4E, CLEC7A, CLK1, CLK4, CNGA3, CNOT6L, CNOT7, CNR2, CNTF, COL10A1, COL18A1, COL2A1, COL5A1, COL7A1, COLEC12, COMMD1, COP1, COPZ1, COX10, CP, CPT1C, CRABP2, CRBN, CREB1, CREB3, CREB3L1, CREB3L2, CREBBP, CREBZF, CREM, CRH, CRY1, CRY2, CSF1, CSF1R, CSF2, CSF2RA, CSF2RB, CSF3, CSF3R, CST3, CST5, CTBP1, CTCF, CTF1, CTLA4, CTNNB1, CTNS, CTSB, CTSD, CTSG, CUX1, CX3CL1, CX3CR1, CXADR, CXCL10, CXCL12, CXCL2, CXCL3, CXCL8, CXCR2, CXCR4, CYB5R4, CYBB, CYP19A1, CYP2C9, CYP2E1, CYP2J2, CYSLTR1, DACH1, DAP3, DCAF1, DCN, DCTN4, DDIT3, DDX17, DDX25, DDX3X, DDX5, DEK, DERL1, DGCR8, DGKE, DICER1, DLK2, DLL3, DLL4, DLST, DNASE2, DNMT1, DNMT3A, DOCK8, DOT1L, DPP4, DRD1, DRD2, DST, DTX1, DUSP1, DUSP14, DUSP5, DYSF, E2F1, E2F3, EBF1, EBF2, EBF3, EBI3, ECD, ECE1, ECSIT, EDEM1, EDN1, EDN2, EDN3, EDNRA, EFNA3, EFNA4, EFNA5, EGF, EGFL7, EGFR, EGLN1, EGR1, EGR2, EHF, EHMT1, EIF2A, EIF2AK2, EIF2AK3, EIF4A1, EIF4B, EIF4E, EIF4EBP1, EIF4EBP2, EIF4G2, ELANE, ELAVL1, ELF3, ELF4, ELK1, ELK3, ELK4, ELL, ELL2, EMP2, ENTPD1, EOMES, EP300, EPAS1, EPB42, EPCAM, EPGN, EPHB1, EPHX2, EPO, EPOR, EPSTI1, ERBB2, ERBB3, ERBB4, ERC1, EREG, ERG, ERH, ERN1, ERN2, ERO1A, ERVW-1, ESR1, ESR2, ETS1, ETV4, ETV5, EXOSC10, EYA4, EZH2, F10, F2, F2R, F2RL1, F2RL3, F3, F7, FA2H, FABP4, FABP5, FADD, FAM168A, FAM177A1, FAM3B, FANCA, FANCC, FANCE, FANCF, FANCG, FANCL, FANK1, FAS, FASLG, FASN, FAT1, FBXO25, FBXO32, FBXO8, FBXW7, FCGR1A, FCGR2A, FCHSD2, FEM1A, FERD3L, FFAR4, FGF1, FGF14, FGF19, FGF2, FGF21, FGF7, FGFR1, FKBP10, FLCN, FLT3, FLVCR1, FN1, FOS, FOSL1, FOXA1, FOXC1, FOXC2, FOXL1, FOXL2, FOXO1, FOXO3, FOXO4, FOXP3, FRAT1, FSCN1, FSHB, FSHR, FTMT, FUBP1, FUS, FUT8, FYN, FZD9, GAB1, GAB2, GAB3, GABRG2, GAD1, GADD45A, GADD45G, GALNT14, GAPDH, GAS2L3, GAS6, GAST, GATA1, GATA2, GATA3, GATA4, GATA6, GCG, GCLC, GCLM, GCN1, GCNT1, GDF11, GDF2, GDF9, GDNF, GFAP, GFRA1, GFRA2, GH1, GH2, GHRL, GIMAP1-GIMAP5, GIP, GJA1, GJB6, GLI1, GLI2, GLI3, GLIS2, GLRX, GLUL, GMNN, GNA12, GNA13, GNA14, GNA15, GNAQ, GNAS, GNRH1, GNRH2, GPAT4, GPER1, GPHA2, GPHB5, GPLD1, GPR68, GPS2, GPX1, GPX4, GPX5, GRAP, GRB10, GRIN1, GRK2, GRK3, GRM5, GRN, GRP, GSK3B, GSTO1, GTF2I, GUCA2B, GUSB, H1-1, HABP2, HAMP, HAND2, HAVCR1, HBB, HBEGF, HCAR1, HCRT, HDAC1, HDAC2, HDAC3, HDAC4, HDAC5, HDAC7, HDAC9, HDC, HEPH, HES7, HFE, HGF, HHEX, HIC1, HIF1A, HIPK1, HIRA, HLX, HMGA1, HMGB1, HMGB2, HMGCS2, HMGN1, HMGXB4, HMOX1, HNF1A, HNF1B, HNF4A, HNRNPA2B1, HNRNPF, HNRNPK, HNRNPM, HOXA10, HOXA13, HOXA4, HOXA5, HOXA6, HOXC8, HOXD3, HPSE, HRAS, HRH3, HSF1, HSF2, HSP90B1, HSPA5, HSPA9, HSPB1, HSPD1, HSPG2, HTR7, HTT, IBSP, ICAM1, ID2, ID3, IDH1, IDH2, IDO1, IER3, IFI30, IFIH1, IFIT1, IFNA10, IFNA14, IFNA16, IFNA17, IFNA2, IFNA21, IFNA4, IFNA5, IFNA6, IFNA7, IFNA8, IFNAR1, IFNAR2, IFNB1, IFNE, IFNG, IFNGR1, IFNK, IFNL1, IFNL2, IFNL4, IFNLR1, IFNW1, IFT57, IGF1, IGF1R, IGF2, IGFBP2, IHH, IKBIP, IKBKB, IKBKE, IKBKG, IKZF1, IKZF3, IL10, IL10RA, IL11, IL11RA, IL12B, IL13, IL15, IL17A, IL17F, IL17RA, IL17RC, IL18, IL1A, IL1B, IL1R1, IL1R2, IL1RAP, IL1RN, IL2, IL21, IL22, IL22RA2, IL24, IL27, IL27RA, IL2RA, IL2RB, IL2RG, IL3, IL31, IL32, IL33, IL33R, IL36A, IL36B, IL36G, IL36R, IL37, IL38, IL4, IL5, IL6, IL6R, IL6ST, IL7, IL9, ILF3, ING4, INHA, INHBB, INHBC, INHBE, INS, INSIG1, INSR, INTS11, IPMK, IRAK3, IRAK4, IRF1, IRF2, IRF3, IRF4, IRF5, IRF6, IRF7, IRF8, IRF9, IRGM, IRS1, IRS2, IRX5, ITCH, ITGA5, ITGAL, ITGAM, ITGB1, ITGB2, ITGB3, JAG1, JAG2, JAK1, JAK2, JUN, JUNB, JUND, KCNIP3, KCNJ11, KCNJ2, KDELR1, KDM1A, KDM2B, KDM3A, KDM4A, KDM5B, KDM8, KDR, KEAP1, KIDINS220, KIFAP3, KISS1, KIT, KITLG, KL, KLB, KLF11, KLF2, KLF3, KLF4, KLF5, KLF6, KLF7, KLHL2, KLHL21, KMT5B, KNG1, KPNA2, KRAS, KRIT1, KRT14, KRT17, LAMA4, LAMA5, LAMC1, LAMP2, LARP1, LATS1, LATS2, LAYN, LBP, LCK, LCN2, LCOR, LDB1, LDLR, LECT2, LEO1, LEP, LEPR, LETM1, LGALS1, LGALS3, LGALS8, LGR4, LIF, LILRB1, LIPE, LLGL1, LLGL2, LMO2, LONP1, LPAR1, LPAR3, LPAR5, LRP1, LRP5, LRP6, LRPAP1, LRPPRC, LRRC8E, LTB4R, LUC7L3, LY6E, LY96, LYL1, LYN, MACROD1, MAFK, MALSU1, MALT1, MAML1, MAML2, MAML3, MANF, MAOA, MAP2, MAP2K1, MAP2K3, MAP2K4, MAP2K5, MAP2K6, MAP2K7, MAP3K1, MAP3K14, MAP3K3, MAP3K7, MAP3K8, MAPK1, MAPK10, MAPK11, MAPK12, MAPK13, MAPK14, MAPK15, MAPK3, MAPK7, MAPK8, MAPK8IP1, MAPK8IP2, MAPK9, MAPKAP1, MAPKAPK2, MAPKAPK3, MAPT, MARCHF3, MARK2, MAT1A, MAVS, MAZ, MBD2, MBNL1, MBTD1, MCU, MDK, MDM2, MECOM, MECP2, MED1, MEF2A, MEF2C, MEF2D, MEIS2, MEMO1, MEOX2, MET, METTL14, METTL3, MICU1, MIF, MKNK1, MLLT3, MLX, MLXIP, MLXIPL, MMP1, MMP10, MMP11, MMP3, MMP8, MMP9, MMUT, MNT, MPZ, MRGPRX1, MRPL12, MRPL14, MRTFA, MRTFB, MSR1, MST1, MST1R, MSTN, MTCH2, MTOR, MTTP, MUC1, MVP, MYB, MYBPC3, MYC, MYCN, MYD88, MYEOV, MYF6, MYL2, MYO1C, N4BP1, NAALADL2, NAB1, NAB2, NAMPT, NANOG, NBEAL2, NCAM1, NCEH1, NCF1, NCK1, NCOA1, NCOA2, NCOA3, NCOA4, NCOA6, NCOR1, NCOR2, NCR2, NCSTN, NDRG1, NEDD9, NEIL2, NEK6, NEK7, NEUROG1, NFAT5, NFATC1, NFATC2, NFATC3, NFE2L2, NFKB1, NFKB2, NFKBIA, NFKBIB, NFKBIZ, NFYA, NGF, NGFR, NGLY1, NHERF1, NKX1-2, NKX2-1, NKX2-3, NKX3-1, NLRC4, NLRP12, NLRX1, NMB, NMI, NMU, NOD1, NOD2, NOG, NONO, NOS1, NOS2, NOS3, NOTCH1, NOX1, NOX5, NPC2, NPM1, NPPA, NPS, NPVF, NR0B2, NR1H2, NR1H3, NR1H4, NR1I2, NR1I3, NR3C1, NR3C2, NR4A1, NR4A2, NR5A2, NRAS, NRG1, NRG2, NSD1, NSD2, NSUN3, NSUN6, NTF3, NTN1, NTRK1, NTRK2, NUCB2, NUMB, NUPR1, NUS1, OASL, OCRL, OGA, OGT, OMG, ONECUT1, OPA1, OSCAR, OSM, OSMR, OXT, P2RX4, P2RX7, P2RY2, P4HB, PA2G4, PACS2, PADI2, PAEP, PAF1, PAGR1, PAPOLA, PARD6A, PARG, PARP1, PARP14, PARP9, PAX3, PAX5, PBK, PBX2, PCDH11Y, PCYT1A, PDCD4, PDE4B, PDE6B, PDGFB, PDGFRA, PDIA6, PDLIM2, PDPK1, PDX1, PEBP1, PELP1, PEX14, PF4, PFKFB4, PFKP, PFN2, PGF, PGLYRP2, PGR, PHB2, PHF8, PHLDA1, PHLPP1, PIAS2, PIK3CA, PIK3CD, PIK3R1, PIN1, PKD1, PKM, PKNOX1, PKNOX2, PLA2G2F, PLA2G4A, PLA2R1, PLAAT4, PLAG1, PLAT, PLAU, PLAUR, PLCE1, PLCG1, PLCG2, PLG, PLK2, PLK4, PLN, PMAIP1, PML, PNKP, PNPLA8, PNPT1, POLG, POLG2, POLR2A, POMC, POU2AF1, POU4F3, POU5F1, POU6F1, PPARA, PPARD, PPARG, PPARGC1A, PPARGC1B, PPIF, PPP1R15A, PPP1R1A, PPP1R3A, PPP2CA, PPP3CA, PPP5C, PPRC1, PPT1, PPY, PRAG1, PRC1, PRDM1, PRKAA1, PRKAA2, PRKAG3, PRKAR2B, PRKCA, PRKCB, PRKCD, PRKCE, PRKCI, PRKD1, PRKDC, PRKG1, PRKN, PRL, PRNP, PROC, PROK1, PRR13, PRR7, PSEN1, PSEN2, PSMA1, PSMB11, PSMB8, PSMC3IP, PTAFR, PTCD1, PTEN, PTGER1, PTGER2, PTGER4, PTGES, PTGFR, PTGIS, PTGS1, PTGS2, PTH, PTK2, PTK2B, PTP4A1, PTPN1, PTPN11, PTPN2, PTPN3, PTPRE, PTPRJ, PTPRT, PTX3, PYGO1, RAB11FIP3, RAB5B, RAB7A, RABGEF1, RAC1, RACK1, RAF1, RAMP3, RAN, RANBP9, RAPGEF3, RAPGEF4, RAPSN, RARA, RARB, RARG, RARRES2, RASSF1, RASSF5, RB1, RBFOX1, RBL1, RBM15, RBM4, RBM5, RBPJ, RC3H1, RCAN1, RDH5, REG3A, REL, RELA, REN, RET, RETN, RGMB, RGS10, RGS2, RHO, RHOA, RHOJ, RICTOR, RIGI, RING1, RIPK1, RIPK2, RLN2, RNASE1, RNASE2, RNASEH1, RNASEH2A, RNASEH2B, RNASEL, RND3, RNF138, RNF152, RNF216, RNF31, RNF43, RNF7, ROCK1, ROR1, RORA, RORC, RPL19, RPL22, RPN2, RPS6KA2, RPS6KA3, RPS6KA4, RPS6KA5, RPS6KB1, RPSA, RPTOR, RRM2, RTKN, RXRA, RXRB, RYR1, RYR2, S100A6, S100A8, S100A9, S100B, S1PR1, S1PR2, S1PR3, SAFB, SAFB2, SAMSN1, SASH1, SATB1, SATB2, SAV1, SBDS, SCARA3, SCARA5, SCARB1, SCD, SCGB1A1, SCIN, SCN1B, SCN7A, SCNN1B, SCYL2, SDC1, SDCBP, SDF4, SDHB, SEC23B, SEL1L, SELENOS, SELPLG, SEMA7A, SENP3, SERPINA1, SERPINC1, SERPIND1, SERPINE1, SERPINF1, SETD2, SF3B1, SFN, SFTPA1, SFTPA2, SFTPD, SGF29, SGPL1, SGPP2, SH3GLB1, SH3GLB2, SHARPIN, SHC1, SIGIRR, SIGLEC7, SIGLEC8, SIGLEC9, SIN3A, SIN3B, SIRT1, SIRT3, SIRT6, SLC11A1, SLC13A1, SLC15A4, SLC1A2, SLC22A5, SLC25A4, SLC2A1, SLC2A4, SLC31A1, SLC7A2, SLC8A1, SLPI, SMAD1, SMAD2, SMAD3, SMAD4, SMAD7, SMARCA2, SMARCA4, SMARCB1, SMC3, SMPD1, SMYD5, SNAI1, SNAI2, SNCA, SNX5, SOAT1, SOCS1, SOCS3, SOCS6, SOD1, SORL1, SOX1, SOX14, SOX2, SOX3, SOX5, SOX6, SOX7, SP1, SP100, SP110, SP3, SP4, SPARC, SPDEF, SPEN, SPHK1, SPI1, SPMAP1, SPP1, SPRY2, SPTBN1, SPTLC2, SQSTM1, SRA1, SRC, SRD5A1, SREBF1, SRF, SRI, SRP54, SRPK1, SRSF3, SSTR2, STAG2, STAMBPL1, STAT1, STAT2, STAT3, STAT4, STAT5A, STAT5B, STAT6, STC1, STEAP3, STING1, STK11, STK3, STK38, STK4, STK40, STRAP, STS, STXBP3, SULT1E1, SUPT20H, SURF1, SYK, SYVN1, TAB1, TAC1, TACR1, TAF4, TAF4B, TAF6, TAL1, TANK, TAOK2, TARDBP, TASL, TAX1BP3, TBK1, TBP, TBPL1, TBX5, TCF12, TCF20, TCF3, TCF4, TCF7, TCF7L2, TCIM, TCL1A, TEAD1, TEAD2, TEAD3, TEAD4, TERT, TEX11, TFAP2A, TFAP4, TFE3, TFF1, TFF3, TFPI2, TFRC, TGFA, TGFB1, TGFB2, TGFB3, TGFBR1, TGFBR2, TGIF1, TGIF2LX, TGM2, TH, THBS1, THBS4, THEM4, THPO, THRA, THRB, TIAM1, TICAM1, TIFA, TIMP1, TIMP3, TIRAP, TLE1, TLE3, TLL1, TLR2, TLR3, TLR4, TLR7, TLR9, TMBIM6, TMEM126A, TMEM184A, TNC, TNF, TNFAIP3, TNFAIP6, TNFAIP8, TNFRSF10A, TNFRSF18, TNFRSF1A, TNFRSF8, TNFSF10, TNFSF11, TNFSF12, TNFSF13B, TNFSF14, TNIP1, TOR2A, TP53, TP63, TP73, TPSG1, TRADD, TRAF2, TRAF3, TRAF3IP2, TRAF6, TREM1, TREM2, TREX1, TRH, TRIM17, TRIM2, TRIM24, TRIM28, TRIM3, TRPM2, TRPM3, TRPV1, TRPV4, TSC2, TSC22D3, TSHZ3, TSPAN33, TTR, TWIST1, TWNK, TXN, UACA, UBA1, UBA5, UBE2I, UBE2K, UBE2V1, UCHL1, UCN, UFC1, UHRF1, ULK4, UNC93B1, UPF1, UPF2, USE1, USF1, USF2, USP18, USP19, USP38, USP6, VANGL1, VAV1, VCAN, VCP, VDR, VEGFA, VEZF1, VGLL3, VHL, VIP, VIPAS39, VIPR1, VRK2, VSX2, VTN, WARS1, WBP1, WBP2, WFS1, WNK3, WNT1, WNT3, WNT3A, WNT5A, WNT7A, WRN, WT1, WWP1, WWTR1, XBP1, XDH, XIAP, XPA, XPO1, YAP1, YARS1, YARS2, YBX1, YOD1, YWHAZ, YY1, ZBP1, ZBTB10, ZBTB16, ZBTB17, ZBTB18, ZC3H10, ZC3H12A, ZEB1, ZFP36, ZFPM1, ZIC1, ZMPSTE24, ZNF106, ZNF202, ZNF217, ZNF281, ZNF426, ZNF467, ZNF710, ZXDC, ZYX
Column: mmc5.xlsx-basal_conjunctival_epith-Upstream_Regulator
Caption: activation of various pattern recognition and NF-κB-dependent signaling pathways by ingenuity pathway analysis (IPA) (**Table S4**)  Table S4. List of significant regulators of gene expression in the infected cells (versus mock) in all conjunctival epithelial cell types

Genes (62): ABCB7, ACO1, ATG5, ATG7, BACH1, BCOR, BHLHA15, BRMS1, BTNL2, CARM1, CASR, CBX5, CD47, CREB3L1, CYB561A3, DUSP1, DYSF, EGR2, ERBB2, F2RL1, FBXO2, FOXA1, FTH1, FTMT, GJA1, GJB1, GJB6, HNRNPA2B1, HSP90AA1, IREB2, ITGB2, KDM5B, KRT14, NAALADL2, NCOA1, NCOA3, NCOA4, NKX2-1, PA2G4, PELP1, PML, PPP2R5C, PPP3CA, PRKAA1, PRKAG3, PRMT1, S100A8, S100A9, SCNN1B, SHC1, SIGLEC8, SPDEF, STAT5A, TAF4, TCF12, TFRC, TGFA, TGFB1, TINCR, TRIM2, VHL, ZNF217
Column: mmc5.xlsx-suprabasal_conjunctival_epith-Upstream_Regulator

Paper: PMC9222349 (part 4 of 7)
